Paper: PMC6675628 (part 7 of 7)
Source: Rummagene, which extracts columns of genes from supplementary tables. Genes are given as human symbols even where the study used another organism, and not in the table's order.

Column: NIHMS1525286-supplement-Sup_Table_4.xlsx-C-PA-3-gene
Caption: both tumor cell clusters, and non-tumor cell clusters (i.e., endothelium, monocytes/microglia, lymphocytes) (Extended Figure-6, **Supplementary Table 4**)
Genes (2226): PAM CACNG4 SGK1 TPPP3 HLA-DPA1 ABAT MRPS28 PLEKHA5 ZNF207 PSMD8 G3BP2 GAP43 SECISBP2L HLA-A NACA SCARB2 MSR1 STK4 CSNK1A1 CMTM6 LIMCH1 MKRN1 LEPROTL1 AAK1 IL18 NDUFA2 CD63 ZDHHC21 PNISR DDR1 NDN ESF1 CPEB4 GOLGA8B CAMTA1 TMEM47 KRT10 AASDHPPT NFKBID TNFRSF21 ANAPC11 GATM JMJD1C NDUFA11 KLHL42 AIF1 OTUD1 MT-ND6 APCDD1 CEND1 AGRN OLIG2 AR RTN1 ZNF302 COXFA4 GET1 KCTD12 RFTN2 EIF1AX POLR2J LRP4 SENP6 CALM1 DSCAM DAD1 CISD1 POU3F3 LAMP1 C3AR1 XPO1 SOAT1 IGFBP2 NPC2 IRAK3 NFKBIZ SNX1 SEC11C NSMF MPLKIP NTN1 RPS29 BEX1 RNF157 SEZ6L2 HLA-B PLXNB1 TNRC6C INPP5F CKB CITED2 PRR13 SRSF6 TMEM167A NDUFB10 IL1RAP SSBP4 CAMK2D NPDC1 GAPT CLSTN1 MLEC ABCA3 NCOA1 TCTN1 WLS MRPL51 MT1E NLGN1 PEPD NFASC CLASP2 SEC62 EZR HSD17B10 GPR37L1 ANKH PPP3CA RBP1 RTL8A MPDZ CAP1 MOCS2 CTTN AFAP1L2 TNKS2 MZT2A RDX CHMP5 RFX4 RAB33A TIMM8B TUBB KIF5C RCN2 NDUFV2 EIF3F TTYH1 SOX6 AMER2 SLC25A6 KLRB1 TMA7 ZDHHC14 PLLP TXNL4A ARID4A PTPRC MLC1 NUPR1 TM2D1 RAB5A FXYD6 PTPRCAP CTHRC1 SNRNP27 CRISPLD2 ZNF704 PSMB2 RB1 SREBF1 KCNN3 ANK2 POLR2K GPX3 VSIG4 CPEB2 LCK C1S MT-CO2 PGAM1 ANP32A EIF5A EID1 PDIA4 RAB10 RGS2 SPI1 PSENEN CRIP1 GPR75-ASB3 PTPRN2 COMT ZBTB20 TPM1 ITM2C DOCK4 CTTNBP2 CPQ B2M NOVA1 SOX13 APOC1 SPAG16 SNRPD1 RPSA2 DAG1 CNPY2 SPATA6 HSPD1 SRGN TCEAL2 WWC1 FGL2 PFDN5 HSPA9 HLA-E FZD3 C1orf54 BCAT1 ABI2 MRPL20 ELAVL3 CLIC4 NEDD8 TBL1XR1 FAM107A PNPLA8 ITGB2 SREK1 ATP5MK JPH4 MEF2C RPS15A COL9A1 FXYD5 CD14 MAP4K5 PNKD ATP5MF DDX5 AKT2 CD9 ATP5MC3 SESN1 HSPE1 DPY30 CDC42BPA LILRB4 ATP6V1G2 LRRK2 RRBP1 DPY19L3 ETFRF1 IFT22 CTSS RPL7L1 WDR6 YWHAQ APOE COX14 RPS27A OMG SYT17 CRIPT NISCH ABCA5 BANF1 CNPY3 TCEA2 FOXJ1 DHRS7 HTRA1 TERF2IP HS3ST1 C1QA BTF3 SLC39A6 TMEM229B NDUFS6 RHBDD2 ADD3 SQSTM1 ADIRF CST3 COX6C ADGRB2 PRDX4 CETN3 SRP14 MAP3K13 TMEM87A PDLIM4 ITGB8 MRPL52 NINJ1 CLEC2B VDAC1 AP1S2 CCZ1 SQLE PTPRA TAOK3 MT-ATP6 TTC9B YIF1A TMCO1 HSPA1B CSMD3 LMO4 RPS10 RAN RPS20 PLPP3 DYNC1I2 TIMP1 NDUFB4 TGFBR2 ZMAT3 SERPINB9 GSTP1 PLAAT4 GPRC5B DKK3 BLOC1S1 RPS11 GZMK SKP1 PPP6R2 GRM5 C1orf162 PKIG NR3C1 ASIC1 CD37 P4HTM CD84 CCDC85B SLC38A2 RPL31 TNRC6A FAM3C SPAG6 CD3D NEU4 ARL6IP5 HSBP1 PTGDS PRCP IFI6 ABCA1 MAP9 MCL1 CTNNB1 RACK1 RPS16 KLHDC9 RPS28 LAMTOR5 NDUFB11 SNRPF HES1 SEC14L2 C11orf58 TOMM7 DNPH1 RPL14 PKM ARHGAP12 MED29 ZFP36L1 NSG2 ID2 BAMBI PODXL2 CHPF TUBA1A NDUFA13 IGSF21 ABLIM1 AFF4 CLIP2 SCG2 TSC22D2 UBE2H CLEC4E CCL4L2 RCN1 ARPP19 ECRG4 LAMP2 PDK4 CTSC IL6ST THOC2 CDKN2A KCNJ16 MMP16 MRPL43 IL13RA2 VCP PSIP1 DOCK5 SCAMP1 ATP5F1E SAT1 RPS3 APLNR SELENON DGCR6 USP22 SNX22 IFNGR1 COX16 SCAND1 GLG1 PBXIP1 ST3GAL5 ETS2 FAM133B RTN3 CHST11 NAV1 ATP2B1 S100A13 ASAP1 FCER1G TNF ETV5 TAPBP TMEM258 KCNQ2 ALDH9A1 TUBB4B HINT2 TCEAL1 ABHD2 TMEM106C GLRB PRKACB CRB2 UBE2E3 CSTF3 SDCBP NENF GPATCH8 DCK PFDN4 ADAM22 TMOD2 COL16A1 KCND2 RAB9A FSTL1 PLXDC2 GPAA1 RPS4X KLF2 RPL26 QDPR ZNF428 RSRP1 IFI27L1 ZMIZ1 HERPUD1 MT-CO1 GFRA1 LYPD1 SSR2 ARNT2 CHN1 CYRIB ZFHX3 SAFB2 NDUFA5 STARD7 ZNF711 SNRNP70 TYRO3 CTSB PTPRD THY1 ZKSCAN1 DHX9 RGS1 CRIP2 APOC2 NIPSNAP2 NRCAM PHB1 CFAP90 EPN2 FAM110B ELOVL5 PDGFRA PKN2 NTRK2 SMAP2 PRPF38B CYBB RPS23 TCF4 GSTA4 MTLN SATB1 TMEM106B WSB1 COPS6 CYB5A IDI1 SCD HTATSF1 SELENOW KPNB1 NFE2L2 HDDC2 GLIPR1 FBLN5 FPR1 AKR1B1 TCEAL5 RPL36AL POLD4 SUMF2 NDUFV3 ELOB ARF6 SP100 RGS10 CORO1A HLA-DQA1 TMEM59L RERE TNKS NR4A2 ADAP2 ANXA2 TPT1 DNM3 COX7A2 GPSM2 SGCB NEBL PSMD14 RPLP1 EFCAB14 PRKCSH NKTR CCN1 H2AC18 GLRX EIF3E FLNA LIMS1 CWF19L2 CD83 SYT11 PCMTD2 SFPQ TNPO2 P4HB MLLT11 HNRNPH1 C1R SEZ6L EHD3 TRAPPC2L RSPH1 CSNK1E SPCS2 NACC2 PTRH1 KCNIP1 SMAD5 ANKRD12 ITGB4 PTPRZ1 TEX26 MT-ND3 REEP2 SPTBN1 LDHB REEP3 RBX1 AGO2 CD74 PLEKHB1 AP1S1 IL32 CSTB RPS12 B3GALT2 SELPLG KHDRBS3 SOX4 NDUFB9 USP24 FGF12 NICOL1 PTOV1 TAGLN2 LPL PPP1R12A C1orf21 KAZN EPB41L2 ARPC5 GPR162 NOP53 MTPN COL6A1 ANXA11 IDS TM9SF3 B3GAT1 DTNA EEF1D PTCH2 MXI1 KIF9 PCDH17 SERPING1 CALHM6 CWC15 ISCA2 FAM181B GJA1 CCL3L3 HNRNPH2 LY6H HEBP2 IMP3 GASK1B RALGAPA1 NRXN2 ZBED11 ATP5F1D NDUFC2 ANKS1B PGAP1 CFD SLC22A17 RBBP4 RASSF2 OAZ2 CEBPD CTSH CDK5RAP3 PPP2R2B DPYSL3 TMX4 MORF4L1 GOLIM4 ADGRL1 ARF3 TSPAN3 PTTG1IP BST2 TNK2 TIMP3 VKORC1 NME1 RNF5 BCAR1 AQP4 MGAT4A PPP1R2 RPS18 TM6SF1 OPHN1 EEF1A1 LRRN1 RPL13A PHYHIPL HAVCR2 DYNLL1 RPL23A YAF2 KCNMB1 ATP6V1G1 YWHAH SEC61B KIF1A UQCC3 RPS3A MRPS26 GAL3ST1 MGST2 ANKRD10 MATR3 CD2 CSPG4 HINT1 BLTP1 NKAIN4 ISOC2 TMEM255A PIN1 PSMC3 CCL3L1 EI24 FHL1 PIP4K2A ATP5IF1 NFIB CSF1R SPART METAP2 DUSP1 ZFP36 VAMP8 GLCCI1 NME3 RGCC DOCK8 TAOK1 MYL6 DZIP3 PSMB9 HCST FCGR2A FRRS1L CNOT2 PEBP1 PREPL GIMAP4 DPF2 BEX4 PSMB6 GPBP1 UQCRC1 NLRP1 OTULINL CEBPB LAMA4 TCEAL3 NKG7 LINGO1 NDUFB3 REV3L QKI ANKRD40 GPC1 GADD45GIP1 RPN1 CFAP144 AOAH AK1 SLC38A1 VAMP2 MS4A6A MAGED1 DCTN6 DNER PXDC1 LIMA1 PRDX5 ADGRL3 RPS13 CD3E CSF2RA GLUL POU2F2 PMP2 HLA-DQB1 COLGALT2 SFMBT2 ITGAV PTPRE TUFM GCSH RIN2 SCG5 RPL21 NLGN4X SPMIP6 LENG8 CCNH SUMO2 CFDP1 PLAT PIN4 GNAS HNRNPUL2 CCDC28B RHOBTB3 CA10 CELF1 ALDOA AEBP1 CSNK1D ALDOC DSEL PARK7 MRPL57 NFIC SCN1A PTPA LTB FNDC3A UPF3A SLC35F1 SERPINA1 TLE5 GYPC TMX2 SELENOT RAP1A DDX1 SNX10 RHEB CSRP1 ZSWIM6 PTPRG ACADVL EGR1 TPP1 LSP1 ISCU FUS UQCC5 RAB7A HLA-DRB1 OGFRL1 CARD16 CXXC5 PDE4B ANKRD36 HP1BP3 MRPS34 CNN3 ATP5F1A RBPJ CDC42SE2 ARFGEF3 MRFAP1 MAGEH1 MTCH2 HLA-C SSR1 KANK1 TUBB2A PMP22 GRIA4 PHPT1 RHOC PEA15 FDFT1 CBX6 RALBP1 MT1X CYSTM1 TMED7 HOATZ CD82 MDM4 CMYA5 EVL CADM2 TMEM9B MDK HOPX FMNL2 OLFM2 MMD IFITM2 CLIP3 PTPRS AGT ESD NDUFAB1 AHNAK NCOR2 PDLIM5 PON2 NDUFAF3 RUFY3 RNF130 S100A10 JUN RAP2A CLTA MPG PABPC1 S100A4 WAC CCDC88A RPL17 SLCO2B1 CNP NDUFS8 ARHGAP24 NDUFB1 CD48 BCAN GPR17 LRP10 H3-3B RPL7 APP RPL9 KLHL9 CHPT1 ERGIC3 BHLHE41 MRPL36 CYBA SRPK2 ROMO1 PDCD4 RPL35 NF1 PURA GPR34 LIFR FYN NTM CTNNA1 WDR11 RARRES2 LRRC4C WDR13 PTGER4 CAPZB ZFP36L2 TJP1 SRSF7 CIAO2B SOX2 SERINC1 FABP5 RPL38 HEPN1 ARL2BP LMNA FAM168A HCLS1 PDCD6IP NXPH1 SV2A LHFPL3 CPVL GOLM2 TSTD1 GPM6A SRP9 ISG15 PPIB AQP1 CAV2 CFL2 LTC4S PSAP ARL3 ATF6B FMC1-LUC7L2 RNF187 CCDC66 HEPACAM CRYAB MICOS13 SRSF1 SKA2 CLK1 LAGE3 LRRC23 CSPG5 JTB DDIT4 ABI3 IFITM10 GRIK1 SERPINE2 SORBS2 QTRT1 SSB MECP2 MYT1 FBXW11 MT-ND4 CYC1 DUSP6 DNAJB9 S100A6 ARMCX3 CTNND1 RAB6A SYMPK PTMA EMID1 PABPC4 TSC22D1 RARRES1 S100A16 HAP1 NBEAL1 C3 CTDSP2 XIAP RSL1D1 SMIM11 NUDC LRRIQ1 APLP1 WASHC3 ACER3 ZFAND5 TAGLN3 EEF1B2 CHD6 PAG1 KAT2B PKD1 HEY1 MT1F CLEC7A SOX10 TXNIP PDLIM2 COMMD6 MRPL14 CALM2 CMTM7 TRA2A IER3 CD7 RSF1 ATP1B3 ZCCHC24 RTKN COX6A1 SHISA7 RAP1B UFC1 FBLN1 SCRN1 ACOX1 SLC6A1 PRUNE2 PCSK1N TCEAL8 LAMB2 OST4 CTSD TNRC6B RPS19BP1 CCT3 RNF19A PLP1 ARID5B NPAS3 GDI1 STARD3NL CCN2 NLGN4Y MSMO1 MAP3K1 ATP5PF HP BTG1 ARL6IP1 LGALS3BP MBP NDUFAF2 PABPN1 ATP1B2 RABAC1 COX20 PRRC2A PIK3R1 GNG5 PLEKHH2 CAMSAP2 MAP4 TRIB2 HSPB8 CERS4 DYNC1H1 PRAF2 LAPTM4B CLDND1 PGRMC1 EIF5B AMFR TRIM2 MNDA GNG12 DYNLL2 GNG3 DNAJB6 PCDH7 CKLF RPL28 RAB3IP COPE RPL36 CD44 RPL39 MAP2 PTAR1 GUK1 TRIM8 CD163 RPS4Y1 MRPL32 VCAN FKBP2 FAU SLC11A1 MRPS33 HLA-DPB1 POP7 YBX3 GPC4 SPRY1 PRDX6 COL11A1 PPDPF PFDN2 SH3BGRL3 KCNJ10 SNPH TRIM9 CH25H PPM1K POLR2L ETV1 TSC22D3 LRRFIP1 RBM5 ATP6V0A1 B3GNT7 ENAH MYADM MRPL41 MPPED2 BRWD1 CFI SRRM2 HIPK2 CDH2 RPSA HUWE1 SLC2A5 COPS9 EVI2B MLF2 EIF1 TCOF1 ITM2B ADAM28 DPP6 PLTP CBX3 MT-ND2 APC PCDH9 ITM2A ELL2 RPLP0 RPL12 EVI2A FAM177A1 ATOX1 ARPC3 RPS9 ACSL3 CXCL8 RPL41 TCEAL9 SMARCA1 SBDS NDUFB2 LPCAT2 OCIAD1 CUEDC2 EPHX1 PADI2 SEC61G MTSS1 KMT2E TASL LUC7L3 CLCN3 MS4A4A TRIP6 TCEAL6 C1QBP AHCYL1 H4C3 CAND1 RAC1 THYN1 OLFML3 UST CFAP276 SF3B6 FAIM2 PFN2 USP11 CHID1 COPRS MXRA7 EXOSC10 COL1A2 CSKMT MGST3 DDAH1 RXRA AFDN MAP1A WDR45 NFIX TCF12 RND2 PTN BAALC RPL4 PPP1CB WDR74 ATP6AP1 BPTF GNB1 CHMP2A CILK1 RNASE6 NME5 FCGRT RCSD1 KIF2A PTGFRN IL7R TZMP1 SCPEP1 BEX3 CDC50A SASH1 FAAP20 CMSS1 VAT1L RGMA APBB1IP MRPL55 GTF2H5 EMP3 CCNL1 PSAT1 HLA-DRB5 ACTN4 CNTN1 DDX17 ACHE GSG1L RAB4A PLEKHA2 TIMP4 RICTOR SUSD3 UBR3 SKIL ZFTRAF1 C19orf53 RPL3 OLR1 ATP2B4 GNG7 MYO10 TTC14 IGFBP6 S100A11 PPP2R5C MPZL1 YWHAE ERGIC1 STAT1 RRAGA ADGRB1 CAPS CLTB ENHO TXNDC16 KIF3A TUT4 DNAJC1 HAMP ARHGAP21 BCAP31 B3GAT2 SCAMP4 AZGP1 ZFYVE16 TMEM126B ABHD14A SYNGR2 JAM2 MAF STXBP2 MATN2 TCEAL7 RPL27A COPS8 S100B MEST TSPO LRP1 RNASE2 N4BP2L2 AP1B1 MAOB LMBRD1 BCHE RPL37A GDPD2 NCKAP1 BCAS1 PPP1R14A EDIL3 DRAP1 EXOC7 CHLSN DPY19L4 SEMA5A RHBDF2 ANAPC16 ZMYM2 GNA12 MIF CHDH PAFAH1B2 GPR65 CADM1 CETN2 MRPS21 CD81 RAB32 CD69 EIF3K ASIC4 YWHAZ BEX2 MT2A PDZD2 TLE1 MT-ND1 LY86 NFKBIA ARPC1B ARHGAP5 SLIRP PLAAT3 LSM7 NDUFA1 KLF6 RAB2A AKAP12 MIDN PNRC1 GPSM3 LAPTM5 IFI27 GRIA3 CD302 ACAA1 WSCD1 FABP7 SLC1A2 EMC10 PPP2R1A IGSF6 NDRG2 CCPG1 DYNLT1 IGFBP7 ECH1 ECHDC1 MAGED2 SLC25A4 LSAMP PFKM SAR1B CHST12 EGR3 DENND2B ADD1 BUD31 RPL23 A2M TYROBP CDO1 MT3 HSP90B1 FGF14 CHST8 NDUFS4 OGA HIP1R GOLM1 DLL3 SAMSN1 SPAG9 ETFB TBCB DCLK1 ASCL1 CHCHD2 RPL13 VBP1 TMSB10 NAA38 PCP4 CLIC1 ARL5A APBB1 ALDH2 CPM CENPV SETD5 PLD5 ARL2 RPL6 APBB2 PTMS CAMK2N1 DGKG NDUFA6 TBXAS1 ITPK1 NLGN2 FADS2 UBA1 CXCR4 DCTN4 PPP2CB MT1M PRXL2A ANXA5 RPL5 HIKESHI IRF2BPL PLAUR CALM3 RPL11 GNPTAB RPAIN KIF1B JUNB DDB1 ADORA3 RPS25 BBIP1 NDUFS5 ID3 IL2RG SKAP2 ASPNAT GRINA SOD1 SLC20A2 SMARCA2 CC2D1A SPACA9 RPL37 ARPC2 AXL PALLD SRGAP2 ERLEC1 CIMAP3 CHD9 CAPG MSI2 CLU AURKAIP1 CCDC80 WASF2 COL5A3 CHURC1 RPS24 TREM2 ZMAT1 PLD4 CHL1 FIS1 C1QL1 RAMP1 GABARAPL2 POGZ PREX1 SPATS2L COA4 PSMB7 GTF2A2 ECM2 FOXO3 CHCHD10 EIF4H HSPA2 VSIR PDCD5 DGCR2 CYP27A1 FERMT1 MRPL33 CREM ENDOD1 MT-CO3 CTNND2 BTG2 MORN2 GFAP TUBB4A GNAI2 SPOCK1 SCD5 MIS18BP1 KLF4 RASSF4 CAV1 CSTA ANXA1 HNRNPA2B1 EIF4A1 SEC61A1 CYFIP2 RAB31 PJA2 LRRC4B SLC14A1 AGAP1 NUCB2 CLDN10 TMEM259 GAD1 ANP32B NDUFS3 CCL3 HSP90AA1 ENKUR MAPT RPL22 OGT KIAA0232 CTSF RPS5 MRPL40 RPS26 GPX1 TEAD1 SCRG1 IER2 LTBP3 BOLA3 PDIA6 UBB PSME1 NCAM1 ZEB2 NDRG1 SAMD4B MEGF11 PHF14 GANAB FAM229B SORL1 IFITM3 VAMP5 GOLGA7 ST13 LYZ RPL32 CHD7 GRAMD2B RNASET2 ZMYND8 CHST3 SGMS1 ERBB3 BMP7 SAT2 MARCKSL1 PLD3 MZT2B CCDC50 CXADR WBP2 ZFAND3 RBBP7 RPS21 ZC3H11A ANKIB1 POLR2F TXN LIMD2 ZFR SNRPD2 LY96 IL13RA1 NDUFB7 PRRC2B PET100 RPL15 ISG20 THBS4 MAPK1 FCGBP MYL6B CDKN1A RPGR PPP1CA AKAP9 LUZP2 RPS27 STK17B FCGR1A LY6E DCXR RPL36A CD320 CTDNEP1 APBA2 MICU1 MRPL50 IDH1 KMT2C ATP6V1F USP54 ATP1B1 TIMP2 ACTG1 UQCRFS1 TM7SF2 MDH1 SGIP1 SNAP25 CUTA FBXO7 SIK3 YIPF3 SDC2 TRIO NLGN3 GPM6B CCL4 SRSF11 PCMT1 MEF2A PPP1R15A SPP1 DYNLRB2 UBL5 RPL18A RAB14 TTC3 ATP5MC1 MGST1 RHOB KIF19 COL20A1 ACSL6 SLC23A2 IP6K2 PHLDA1 FXYD1 SSR4 LGALS9 RPL10A RUNX1T1 INMT SCG3 EIF3H CFAP126 SULF2 THRA NAV2 MS4A7 DPCD ATP9A TMSB4X GLTP PPIA REL SYTL4 RPS2 IRF8 BIN1 CPE MT-ND4L RPS6 LDHA RPS8 SYP GALNT13 MRPS6 GMFG BMPR2 CALCRL PLPPR1 CANX RPL29 WFDC1 NTRK3 PYCARD ALCAM ERP29 CD47 RPL24 ACTB NBR1 VAPA COX8A GPATCH2L SSPN PMAIP1 CALR MXD4 SESN3 FDPS PIERCE1 TM2D3 RANBP1 SREBF2 NDUFAF8 TBCA ABCA2 NFE2L1 MAP1LC3A PHLDA3 ATP5ME UCHL1 CNOT4 CD59 ARGLU1 TMED4 TMEM100 STX16 REPIN1 GNG2 RPL27 ZNF638 ASAH1 LPAR6 CFAP298 GZMH MT-ND5 ZEB1 FCGR3A CD99 MMP24OS NDRG3 PFDN6 ITIH5 LAIR1 ANO6 MGLL NRXN1 APLP2 TNR SNRPG GADD45B AGPAT1 EFHC1 EMC7 HLA-DMB FILIP1L SPAG8 RBM6 ARHGEF6 SRI MAFB PRKAR1A TMEM14A TMED10 HCFC1R1 ANKRD28 IFI16 EGR2 UQCC2 HMGCS1 RPL10 DBI RPL19 TPM3 C5orf24 PHACTR3 ZCCHC17 CALD1 DHX30 UQCR10 SEMA3E TSC22D4 CD86 ENTPD1 FAM171B GTF3C6 SHISA9 C1QC PYCR2 NTS MTIF3 ATCAY SORBS1 PLAC8 SLITRK2 LIX1 EIF3L OAZ1 AKR7A2 BSG LRRTM3 FYB1 GOLGA8A ARHGDIB RPL35A SLC4A7 ATP6V0E2 PAPSS1 SEC11A NDUFA3 LGALS1 TAFA5 SGCE ANXA6 TCEAL4 COL9A3 VWA1 PRRX1 CADM3 APOD TSPAN13 NCOR1 MYL12A DYNLT2B TBC1D14 TF IFT57 COBL HSPB1 ARPP21 MYBPC1 DDT BMERB1 NPM1 TMEM132C SCN9A NUMA1 UGT8 LIPA ABCC3 CX3CR1 HLA-DRA EIF3J SUB1 P2RY13 NAPEPLD IFI27L2 JOSD2 METRN CSRP2 NSD3 CAPN2 KIF13A CBR1 MKLN1 TMEM132B PSMB5 CLTC RPL30 FKBP5 ATP1A2 TMT1A CD3G RO60 ID4 NR2F1 OS9 ERH SAMHD1 CFAP97 FEZ1 MDH2 NCAM2 NDFIP1 SLC44A1 SNX3 NFIA SVIP GTF3A TMEM9 MTCL2 GOLPH3 ABCD4 ATP1A1 TACC2 RPLP2 UQCRQ RTL8C SMOC1 SELENOK CD68 SPTAN1 PDLIM1 HMGB1 ATP6V0B MICALL2 C1orf122 SLC3A2 SDC3 BLVRB SELENOM PAFAH1B1 COPA CTSW ILF3 NDUFA8 APC2 OLFM1 PSMC5 PBX1 RAD21 RDH11 ADGRG1 HIP1 CSF3R CDH19 PHLDB1 MRPL27 INTS10 GADD45A DST C3orf70 CEP126 SHISA4 HLA-DMA GALNT10 SOCS6 CD53 EMILIN3 POLR2I CYFIP1 GRIA2 VXN SLC44A2 DPYSL2 SELENOP SIRT2 GZMA SCIN PDZD11 FGFR1 RPS7 RALGDS DRAM2 RPS19 MORN5 TTC17 POP5 SERP1 PCDH15 MAP7D1 NUCKS1 TMEM160 TMBIM6 LGALS3 APMAP PCYOX1 TMEM107 IK PRDX1 MACROH2A1 TRA2B COX17 PREX2 H2AZ1 CAPRIN1 CMTM5 TUBB2B CLPTM1 NONO FOS RPS14 SPOCK2 MAP1B NHP2 NME4 GSN SLC31A2 CCND1 CHCHD5 ZNF462 CD52 SLAIN1 NDUFS7 FTH1 RAB21 XYLT1 HSD17B11 MAP3K8 RPL7A MT-CYB S100A1 HMGB2 CADM4 OLIG1 NDRG4 RTF1 VIM SNTG1 FIBP IL17RB FBXO2 PFN1 FTL IVD DICER1 TMEM132A SPTSSA DMAC1 UBC ASTN2 RPL34 FAM89A GPR155 HPGDS MID1IP1 SRGAP3 COX5B TMEM205 GRHPR LAT2 RPL18 PRDX2 FAM20C USP53 ZNHIT1 MNS1 FUNDC2 C1QB CCL5 ATP10B COL9A2 PDE4DIP SLC25A36 FBXO21 PHC2 SPARCL1 ATP6V1E1 GPR183 SLC7A11 SCOC YPEL3 LDLRAD3 MORF4L2 RPS27L CYRIA TYMP GAPDH NDUFS1 TSPYL2 FCER1A ARC OSBPL8 ASTN1 PRKCA COX7B GRN SDHC LAMTOR2 LRRTM2 SLC24A2 YWHAG SCN7A QSOX1 GTF2I HIGD1A CDS1 HNRNPK IL1B SAMD8 CFAP36 ACAT1 NDUFB6 IST1 LST1 GSTM3 CD4 TAX1BP1 SLC4A4 PDE8B CXCL16 MACF1 CHADL PYGB AP2A2 MTSS2 AHI1 ARRB2 CACNG7 STMN1 SLC26A2 VCF2 CP CTSO CRMP1 UBE2A PLEC TTLL7 GABBR1 CCDC167 C12orf57 EDF1 ENO1 MLF1 BCR ATP2A2 ASH1L COA3 ZHX3 CPNE3 MFSD1 ALOX5AP STK17A CCDC90B APRT RAB11B SPRED1 SVBP BBS2 PSMB8 COX6B1 DYNLT5 TSPAN6 STUB1 MOB1A OPCML RPS15 BASP1 SERF2 ZCRB1 RSBN1L ADAR TRAF4 CBX5 PAXX PDPN DSTN SOX9 ZMYND11 KLHL24 DYNLRB1 NDUFC1 AP2M1 CIB1 YY1 UBXN6 DENND5A PHGDH SNU13 CAMLG H1-10 SUGP2 PMVK PLPP4 ZNF292 TSPAN7 COX7C TIA1 TIMM13 KIDINS220 MMP17 DUSP2 IFT43 NAP1L4 SCN3A PRP4K UBA52 NAXE ATRX MYO6 VEZF1 PILRA TM4SF1 BCAP29 ALDH6A1 DOCK9 SLC1A3 KLF9 SLA ASPH PRNP ROBO1 BAD PPM1B NMB AK3 MPC1 NR4A1 ARLN FKBP3 CYB5R3 REXO2 CELF2 ACAP3 IGFBP5 TMEM208 HSD17B12 NDUFA12 MAN1A2 TMEM63B TMEM176B SPARC DLC1 MARCKS TUBA1B BEX5 SRSF5 GSTT1 PICALM SOX8 MAGI1 H2AZ2 AP2B1 MRPL2 FOSB KCTD3 FKBP1A DCTN3 ZDHHC22 ACAT2 LHFPL6 RIC3 RPL8 MRPS18A HACD3 SPPL3 TAF1D LARP1
